Paper: PMC8124085 (part 2 of 4)
Gene lists read by software from the paper's tables and supplementary files (Rummagene). Names were converted to human gene symbols, whatever the organism studied; row order is not kept.

Column: NIHMS1700548-supplement-4.xlsx-ALL_genes_C6_Onc_Sig_5-Unnamed_1
Caption: determined gene expression changes in the frontal cortex, hypothalamus, whole blood (Data S2 and **S3**)
Genes (148): C2orf80, SULT1C2, GCK, CASP8, SPAG7, RAC1, RC3H2, RHOD, HRC, NCAM2, CRYZ, RHEB, AURKA, LTBR, UAP1, PCDHB5, ZNF326, ZAR1, MST1R, CATSPERG, QRSL1, ALG8, DPY19L2, SLC6A16, EPOR, EHMT1, SLC23A1, KCNJ3, RC3H1, PISD, NOP14, TSPAN9, ZNF670, PPP2R1B, ELP3, GBGT1, POP5, ATG4B, HEG1, COL28A1, MCOLN3, GUCA1B, VILL, MRPL57, UCHL3, SLC2A14, PCP4, PFKP, ZNF880, PRORP, ZNF804A, SAT2, TRAF1, TMEM176B, EIF2AK1, APPBP2, SUMO3, CHST15, ACY3, CNKSR1, QSER1, VIM, SEC22A, UPK1A, KATNAL1, ASCC3, C6, UCK1, OTUD4, TMEM35B, EEF1AKMT1, CUL5, SHBG, AKAP3, USP14, MSH4, IFRD2, SUMF2, ACADS, H3-3A, ALDH8A1, LZTR1, NOMO3, PPP2R3C, CRCP, RPL12, DTYMK, MEPE, CBR4, SHISA3, DLX1, RPS18, GFUS, TMEM167A, SCGB3A1, SUCLG1, GIMAP8, COLEC11, XPR1, XPC, JOSD2, RNF212, CPSF1, TIMM22, SLC16A3, ABCC8, NDUFB3, PXDN, CA11, ULBP2, ODAD1, SAXO5, DCST2, MAEL, MCM6, GNAI1, IBA57, GATC, GCLC, ZNF251, C19orf44, RSPH1, CRYGA, ZNF593, CAB39L, CCDC57, TYW3, HAS1, MXRA7, RNF123, MRS2, SLC24A5, MDH1B, ZNF280B, C15orf40, RPL29, GLIPR1, ANXA3, ZNF34, RAD9A, POLA2, RAI14, RFT1, TMEM156, NOL4L, TSPO, LONP1, ZNF138

Column: NIHMS1700548-supplement-4.xlsx-Cross_tissue_genes-gene
Caption: determined gene expression changes in the frontal cortex, hypothalamus, whole blood (Data S2 and **S3**)
Genes (901): FH, CSTF2T, ATP6V1G1, VASH1, CCR7, ZSWIM7, CRKL, KLHDC1, CH25H, KCNQ4, HACD1, AMDHD2, FAXC, TRIM73, PCBD1, MDM2, ARF3, POPDC2, TMEM25, NOMO3, ALX3, TBL2, UBQLN3, KLHL8, CEP43, FLI1, YOD1, NOTCH3, ENPP6, SLC6A12, PLEKHG6, SLCO1B3, REEP4, XRN1, TAF4B, TNFRSF18, JUND, CD300LF, PKD2, LY6E, ARFGAP3, ZNF713, SPEM1, AASDH, ASF1B, NDUFB9, IL11, TNFRSF12A, RAC2, CENPA, GPC2, CCDC85B, CLEC4F, AMER2, FHAD1, RPL29, RMI1, CCDC117, CHAC2, SOX18, DEPDC7, AMPD3, HFM1, RAB38, FCGBP, LY6K, TGFBI, NPC2, UAP1L1, BEST3, RBM26, ANKRD23, SAMD9, CHPT1, MMP14, CDCP1, LCN8, ZC3H12D, DOCK4, TBCC, RNF10, HSPB9, CES3, GDI2, ADPRM, SCFD1, GALNT17, VIPR2, CUX2, PDK1, ZNF12, CHMP4B, PF4V1, CCNE2, LRRC8B, UBE2L3, CEP57, LRRC37B, SVBP, RHBDF2, ITPRIPL1, ZDHHC6, TTYH3, TSC2, ZNF471, TMEM151A, CC2D2B, RAET1G, PROSER3, CWC22, FCHO2, ARL17B, RNF212, TRIM63, TPX2, SULT1C2, ADAMTS13, CASQ2, MB21D2, TIGD3, CCNP, PLEKHJ1, FCN3, C22orf31, CLCN3, DAPK3, GUCA1A, ECHS1, RHOT1, UBE2L6, CPOX, MS4A14, PI4KB, UBE3B, CDHR4, UBE2I, H1-7, PDGFD, GNB1L, SCAMP5, FLRT1, DHX57, SHISA9, IFT46, SURF6, SLITRK1, TCIM, IZUMO2, ASL, QTGAL, MDP1, CENPK, HEATR9, AIM2, KPNA6, LRP2BP, KIF7, GDPGP1, TRAP1, C16orf54, DYNC2LI1, JARID2, MT1G, GALR2, GOLGA3, RCL1, C1QL3, WDR93, PHIP, ZNF66, EBNA1BP2, GOLGA8S, MAP3K9, C17orf58, KIF15, FERMT3, POU2F3, SULT2B1, UBE2E2, KCNJ11, UACA, EFCAB11, SCO1, AK5, KHDC4, IP6K1, CLCNKA, MCOLN3, CXCL8, PPP2R1B, TMEM158, GPR132, FAM241A, TMEM45A, PGAP4, CREB3L3, IFNLR1, CACNA1H, PAQR4, SPTLC2, RFT1, CERS1, SGSM1, OR2A7, GNPTAB, DAB2IP, PDPR, MAVS, BAZ2B, PRPSAP2, SOS1, ZNF641, MICB, AGA, ERBB3, HSPA12A, COPS7B, PROZ, C5AR1, RNF220, CCT8, RNF169, C1orf50, MUTYH, H3-3A, KIF12, GUCA1C, PDE1C, EFEMP1, MAPK8IP1, RPH3A, MST1R, SUSD4, CTAGE9, LIMK2, DCLRE1C, SMAD5, MBNL2, ZBTB40, ZNF382, GSDME, SPATA31F1, STON2, REEP3, HSPB3, DIPK1C, CCNH, BCL10, PELI3, GCA, CYP4A22, ANO3, TPPP, GAS2L1, MMP25, AGXT, CCDC90B, POLR2J3, EPHB3, TRAF1, MYOM3, ADAT2, COQ6, HAVCR2, NUMB, INMT, PRPF19, ST6GALNAC5, SERPINA11, TCF7L2, CRYGN, ZNF267, PTGER3, TIMM21, NET1, SPARC, ABTB2, MRAP2, RSL24D1, FMO3, TRIM23, USP39, GNG4, PRKAB1, DICER1, PARP8, UNC13D, PPIC, TMC5, APOBEC4, ETV1, HEXA, TF, SHISAL1, CRYZ, CA8, SYNE3, TMTC4, TCTN1, DERA, PDCD10, MYO5C, THOC1, PATL2, GTPBP10, THNSL2, SOX13, ZBTB5, TSC1, GET1, DERL1, ACBD3, MUC7, ECHDC2, CRMP1, USP34, ADAM29, SRSF12, EXOC6, CCN5, TCN2, STOML3, KCNMA1, TPM3, ZBTB32, TCF7L1, GK5, CDC7, ARL9, PAK2, SNX10, LONP1, C19orf44, TAPBP, LRRC52, ANO9, ATP6V1B1, MCCC2, CLCN6, PAPOLB, RSPH9, KBTBD8, ECI1, OXA1L, IL10RB, SAPCD2, TNN, COA1, RAPGEFL1, ARL3, LGALS2, MED23, WNT2, ASPDH, C1GALT1, SYPL1, SAFB, MCM10, GRIK3, SFMBT1, GEMIN4, ETNK2, IFNAR1, PPCDC, TRPM2, PPWD1, CLEC18C, SUMO3, PGAP3, SYNGR3, SYNPO, C1orf52, WFDC12, PSAT1, CD207, CKS2, ZNF490, SIRT2, RNF214, CTAGE1, LRIT3, HELQ, C2CD4C, MED8, SIPA1L3, GRK1, SLX4, ZMIZ2, BDP1, C8orf48, SOX8, COLEC11, LIG3, RNF138, CYP4B1, PRKAB2, PNLIPRP1, TSPYL5, VIRMA, C12orf76, MPPED2, CAT, SYT11, TMEM121B, COX6B1, FAM241B, SAP18, CILP, ARSJ, PDIK1L, ZNF830, PTPRZ1, ILDR2, SERPINI2, KCNJ12, TRMT44, TMEM50B, FBN3, IFI35, DOK3, PSAP, IRF6, STEAP2, B3GALNT2, CLDN3, LGALS4, SHISA7, PRXL2C, RNF121, CCDC39, NIPAL3, IFI44, KIF25, PRKCB, CYP11B2, HEYL, STK33, GOSR2, KXD1, CYP11A1, FGFR4, DPP3, HNRNPU, TSPAN1, ZNF280D, ATP1B2, CCNE1, MGST3, TSEN15, RFFL, ZC3H11D, RICTOR, RNPEP, OR10AD1, BOD1, OLA1, CXCL14, ITGA4, HHIPL2, HPR, LNPEP, HP, RGL4, FAM174A, UPB1, ETFBKMT, ABCA8, STK10, PRSS37, ADH5, MIPOL1, ACAD8, RHOBTB2, BAG3, P4HB, GGCX, DHX15, VSIG2, SLC28A1, STARD10, ANKRD55, HMX1, ARFGAP1, PAQR6, LY6G6C, SKP2, ATG14, DSCC1, RAB11FIP4, FLACC1, TLE6, SIRT4, ISM1, MRPL19, PRELID3A, ECM2, IDE, HES1, SESTD1, TRMT2A, EPCIP, ADM5, ACADS, DPY19L2, PADI4, IGFL4, UPK1A, KIR2DL1, ZNF318, SLC47A2, ABCC12, CBX1, CAPN14, EEPD1, MAD1L1, TBC1D9, TSTD2, COMMD8, HMCES, RCAN1, EVL, CFAP68, PTPN6, STAT3, CLPB, KMT2B, FCGRT, LY6H, PPP4R3B, BTBD6, PARG, TMEM102, RNF182, KBTBD2, SRSF9, PRSS22, DHTKD1, FAM170A, TWIST1, MRPS18A, CBX8, SOX30, SLC37A1, C7orf57, SENP8, HOXB8, DGUOK, TTC38, TMEM218, H6PD, CNIH1, N4BP2, CDC42EP1, HSPB6, MTRF1L, CFAP410, NRTN, TRAF4, HK2, SLC5A7, RDH10, ZNF793, IP6K2, VNN1, SIGLEC14, ZNF117, TONSL, CDKL2, SNRPC, TVP23B, SPATA31G1, AGER, POLR1F, CDCA7, SH3BP4, SLC17A1, OAZ3, MED20, SLC41A3, MTA1, SURF1, GPX4, KLHL22, MAN1B1, SIDT2, FOXJ1, PODN, FCN1, VRK2, BGLAP, ZNF34, TCF25, TAS2R4, MAST2, WDR36, MGAM, CHST1, CHRM3, FDX1, KCNJ2, GCFC2, P2RX6, RECQL, CPSF2, LINS1, SUSD1, MMP27, WDR1, MRPS10, SDR39U1, CYC1, RNF150, RPLP0, GOLGA8N, RAD9A, GNG5, UQCC5, DGAT2, VAMP5, MDM4, ZNF273, PIBF1, CYLC2, AMZ1, GINM1, ADISSP, FZD3, HBS1L, STARD7, ARHGAP33, HOXC8, SPARCL1, COL25A1, NAA25, PTH2R, SPEG, NUB1, TSPAN16, TM2D3, HPDL, PTHLH, RCHY1, FABP1, DALRD3, DNPH1, COPE, EMC2, SUSD3, ODAD2, ZNF704, ZNF317, SGSM3, BRF1, ZNF250, NCOA1, AMY2B, MC1R, GPATCH8, LPXN, MRPL14, LMX1A, MKNK2, NSMF, OSMR, ZNF585B, SGO2, WDR91, NANP, CNDP2, GUCA1B, SDHC, LRRFIP1, MXI1, C2orf72, NEUROG2, MMP2, COL10A1, DIMT1, IFI16, CPZ, ING5, RAB40B, SNAPC5, MAP3K11, UEVLD, PTDSS2, ZNHIT2, LCN12, RSKR, TSHB, COG1, HEATR4, CERKL, RNF44, NOA1, AIF1L, MRPL11, CD14, NDUFS8, IGFBP4, MRS2, ZCCHC2, MXD1, FABP2, GPA33, LGALS7, TACSTD2, HBG2, BAZ1B, GOLGA4, WASHC4, ADD2, SLC15A4, DZIP1, PTER, ACAD10, XBP1, ADAM15, EED, DEPDC1B, MAEL, TMEM71, SENP6, CD53, TMEM215, PDGFRB, RBPMS, L3MBTL3, NOTCH1, RABIF, RMDN2, SAMD8, AGK, CRIP3, FOXF2, NIFK, CYB561A3, MCOLN2, LNX1, CLSPN, COX6A1, ACTC1, COQ3, ALAS1, RAPGEF5, SPATA13, GLIPR1, NQO1, LIX1L, NDUFV1, CHMP4A, GPBP1L1, LYPD5, LARP4B, ANKK1, CPA1, IL11RA, IHO1, PINLYP, PARP16, RWDD2A, ARCN1, DCAF4L1, EIF1AD, PDPK1, SLC16A6, ZDHHC20, LRRC1, ARHGAP18, DYNLT2B, NFYC, NMNAT1, ZNF214, LRRC32, CNPY3, PYROXD2, BMP2K, ADI1, PLA2G4C, TBX19, TIMM22, CCL3L1, ANKMY2, EML6, C11orf65, CYP1A1, KCNIP4, THBS4, TMEM201, SUPT5H, CACNA1B, EMC10, TAF2, ZNF570, POP5, NME5, PLIN3, GIPC1, SLC35E4, BMP3, TMEM79, G2E3, VDAC3, MAP9, HDHD2, MXRA7, MESP2, INTS9, HERPUD2, MAGEF1, KISS1R, MPZ, SPA17, ELFN2, AMN1, FOSL1, ELP3, MTMR2, USP16, CLEC4G, MIER2, EIF4EBP3, AMY2A, ISG20L2, RSAD1, AQP12B, TNFSF12, ZNF836, PPP1R3A, PYHIN1, GRID2IP, DEFA4, BLTP3A, DCHS1, PRRT1, ZNF880, CLEC18A, HCN3, CCT5, CAPN12, RPL8, EML4, TMEM132A, IQSEC1, MSMB, DNAH11, LTN1, IRX6, IQCN, PEX39, CFAP54, MRPL51, PRNP, PPM1B, TMEM8B, ENTREP3, BLOC1S5, PWP2, ETHE1, PTBP3, DTYMK, TTC27, CDX1, IL6R, RHOD, FRG1, LINGO4, NOD2, STKLD1, HSPA14, GOLGA8M, BCHE, PRSS36, DAAM1, TBC1D22A, LAYN, IL32, ADAM19, BEST4, IL17RA, SLC30A9, PTPRO, ALDH3A2, SYCP2, DPF2, CFAP144, UNC93B1, SGTA, MMAB, NUP43, SURF2, GUCY1A1, ZNF347, ANKRD30B, RAPGEF1, INTS14, RPF1, CCZ1B, RELT, TM4SF19, CCT3

Column: NIHMS1700548-supplement-4.xlsx-All_Genes_C2_curated_gene_sets-Unnamed_1
Caption: determined gene expression changes in the frontal cortex, hypothalamus, whole blood (Data S2 and **S3**)
Genes (855): MTA1, RNF10, RBPMS, HFM1, LY6E, CCDC85B, AASDH, B3GALNT2, TCTN1, DPY19L2, MSMB, AGK, SYPL1, PTH2R, ALDH3A2, FCN1, VDAC3, LIG3, IQCN, TNN, PEX39, PNLIPRP1, HCN3, PPP4R3B, CACNA1H, SPEG, CDX1, RCHY1, H3-3A, C1GALT1, POLR1F, PODN, TTC38, ITPRIPL1, TMTC4, EXOC6, TCF25, EFEMP1, SLITRK1, FLI1, UBE2I, RAET1G, ZDHHC20, STEAP2, PPP1R3A, CLCN3, XBP1, LONP1, SLC16A6, HBG2, MMP2, MAST2, TNFRSF12A, RNF169, KLHL22, TTYH3, GOLGA4, N4BP2, CDHR4, GAS2L1, TIGD3, ISM1, ZNF641, PWP2, GIPC1, TRAF4, CPA1, SESTD1, LGALS4, BMP3, FGFR4, PDE1C, QTGAL, CYP11A1, ING5, COX6A1, CLCN6, BOD1, G2E3, IQSEC1, C1orf52, SPTLC2, RAC2, ZNF570, ADAM29, ENPP6, TPPP, LRRC32, PPCDC, VIRMA, RNF212, TMEM158, MICB, CFAP68, RHOBTB2, PRKAB1, SGSM1, HSPA14, CDCP1, MXRA7, MAP9, PDGFRB, GSDME, IFI16, AGXT, IL32, CPZ, AGER, TPM3, GOSR2, PPP2R1B, MYOM3, RICTOR, COX6B1, ECI1, MED20, EFCAB11, PRNP, OXA1L, CLEC4G, SENP8, IHO1, HK2, FHAD1, ELFN2, ARHGAP33, MDM2, PTGER3, MDP1, SUPT5H, TMEM132A, CERKL, COL10A1, GNB1L, BCL10, CLCNKA, H6PD, LAYN, ACBD3, TMEM218, HACD1, PLIN3, LRRC8B, SOS1, ARHGAP18, RSKR, UNC13D, HHIPL2, FOSL1, RNF214, TM4SF19, RAB11FIP4, LIX1L, CBX8, RCAN1, RAD9A, STKLD1, SGTA, CFAP54, GTPBP10, RNF150, IRF6, DICER1, SOX8, LINGO4, SUSD1, CNDP2, WDR36, CCR7, PARG, IL17RA, KCNJ12, RSPH9, CAPN12, C17orf58, PTPRO, MESP2, PLEKHJ1, USP16, FRG1, ADISSP, TACSTD2, STOML3, EPCIP, HELQ, APOBEC4, GDI2, SRSF9, FCHO2, GCA, ADAM15, MED23, ATG14, HMX1, ZCCHC2, IL11RA, WDR91, CHST1, TSTD2, NQO1, IFI35, UEVLD, MIPOL1, PRKCB, SPA17, ABCC12, CYLC2, RFFL, HERPUD2, SOX13, LGALS7, SPATA31G1, UNC93B1, DCLRE1C, C22orf31, GRID2IP, BCHE, PI4KB, LINS1, HSPB6, ERBB3, TSPAN16, SUSD4, TBX19, ETFBKMT, CTAGE1, NRTN, MRAP2, DERL1, KCNIP4, C19orf44, GUCA1C, TIMM22, GPR132, CCT3, LGALS2, DCAF4L1, ZC3H12D, IFI44, AMZ1, ALAS1, PROZ, SIRT2, MCCC2, RMI1, TMEM79, C7orf57, ALX3, MS4A14, MRPL11, MRPS10, SUSD3, NDUFB9, CRYGN, LARP4B, TSC1, NEUROG2, CDC7, PPM1B, RAPGEF1, MST1R, AQP12B, LCN8, CTAGE9, BLTP3A, CWC22, RAB38, CSTF2T, LRP2BP, ECHDC2, ADAMTS13, EIF1AD, NDUFV1, TCIM, SCAMP5, NET1, SLC15A4, FBN3, DGAT2, ZNF273, TBC1D9, L3MBTL3, CREB3L3, ADAT2, STAT3, SAFB, INMT, MRS2, MAPK8IP1, THOC1, HPR, REEP4, UBE2L6, ZNF713, REEP3, TRIM73, DEPDC1B, ZNHIT2, HEYL, KCNJ11, SUMO3, SAMD9, CILP, GET1, PKD2, DGUOK, TTC27, TMEM45A, KPNA6, ADD2, ZNF34, MRPL14, CPSF2, OR10AD1, RPLP0, PRPF19, MDM4, ZNF267, KLHDC1, TNFSF12, RECQL, CLDN3, SHISA9, HBS1L, DOK3, HMCES, RAPGEF5, RNF220, EED, ZDHHC6, PSAP, MTMR2, MGST3, CRYZ, POP5, IFNAR1, ILDR2, SHISA7, CCDC90B, SVBP, ZBTB32, CDCA7, LPXN, EVL, FCGRT, MT1G, PTER, RDH10, ECHS1, TMC5, PDGFD, TGFBI, TAF4B, ACADS, TRIM63, SIPA1L3, IL11, SIDT2, ZNF880, COG1, DSCC1, SLC28A1, WDR1, SNRPC, SLC37A1, STARD10, RNF121, IGFL4, KCNMA1, PAQR6, ODAD2, SLC5A7, NIFK, LRRFIP1, MRPS18A, ZNF317, RNPEP, PRSS37, STK33, LY6G6C, KIF12, SLC30A9, PSAT1, SAP18, ETV1, PAQR4, FAM241A, ADH5, GPBP1L1, TSHB, MMP27, COPE, ADI1, SERPINI2, SDR39U1, CEP43, ISG20L2, C12orf76, PRELID3A, UBQLN3, BEST4, CES3, PROSER3, SNX10, PTPRZ1, HAVCR2, CFAP410, ASPDH, EIF4EBP3, TCN2, CUX2, DTYMK, SPEM1, ANKRD30B, AK5, ARF3, GNG4, RHBDF2, NMNAT1, MED8, ACTC1, DAPK3, SMAD5, LNPEP, SURF6, PLEKHG6, MCOLN2, RPL29, TSC2, CDC42EP1, PRSS36, PPWD1, FAM170A, ANO3, TAPBP, P4HB, CBX1, VASH1, RPH3A, ZNF830, JUND, AMN1, COPS7B, UBE3B, ELP3, LY6H, FAM174A, PYHIN1, EEPD1, CLSPN, ECM2, GRIK3, PDCD10, POPDC2, OAZ3, TSPYL5, ARL9, ANKMY2, TCF7L2, BMP2K, MMAB, FAM241B, RHOT1, RAPGEFL1, SHISAL1, GNPTAB, COLEC11, SRSF12, ZNF382, IZUMO2, NUB1, C11orf65, RPF1, CNIH1, DOCK4, KIF25, TMEM151A, RSAD1, ANKK1, ZNF318, HSPB9, PIBF1, CACNA1B, COQ6, SERPINA11, HEATR4, PRSS22, ASL, FLRT1, LTN1, BEST3, MB21D2, HES1, ZNF836, C2CD4C, HNRNPU, TMEM50B, MAP3K9, DHX57, SPARC, CCDC39, MAGEF1, ZNF280D, SLC41A3, MXI1, ARFGAP3, ARL3, MTRF1L, SIRT4, ZNF66, PLA2G4C, EML4, ATP6V1G1, UBE2L3, CCN5, KLHL8, ZBTB5, ARFGAP1, MAEL, DEPDC7, NOD2, LRRC52, HSPB3, ANO9, CLEC18A, ZNF250, DNAH11, DERA, OSMR, GPA33, DYNC2LI1, TMEM71, PRKAB2, DIPK1C, TNFRSF18, ZSWIM7, ARCN1, ADAM19, PHIP, BAZ2B, SNAPC5, FCGBP, NUMB, DALRD3, TMEM25, KBTBD8, NDUFS8, IL6R, SURF2, FOXJ1, CHRM3, TAF2, CCNP, NME5, PDIK1L, PELI3, KHDC4, STARD7, THNSL2, CD14, SOX18, SLC35E4, TRAP1, NOMO3, ZNF347, LYPD5, PTPN6, PAPOLB, TMEM8B, SFMBT1, ZNF12, FABP2, GOLGA3, CCL3L1, DCHS1, TWIST1, NOTCH3, SYNPO, LIMK2, TAS2R4, RELT, ABTB2, UBE2E2, BAZ1B, WASHC4, GALNT17, SYCP2, CYC1, GALR2, DPF2, KIF7, HOXC8, CAT, GRK1, UACA, TRIM23, SLX4, MAN1B1, NIPAL3, SULT1C2, MAVS, WNT2, PRPSAP2, KBTBD2, SPATA13, YOD1, CYP4B1, XRN1, HPDL, TRMT2A, ZMIZ2, SGSM3, EML6, SPARCL1, MYO5C, THBS4, BGLAP, MCM10, CCNE2, PYROXD2, CPOX, CDKL2, AMY2B, TF, PGAP3, MRPL19, RBM26, GUCA1A, SH3BP4, PCBD1, PRRT1, CRMP1, FERMT3, BTBD6, INTS9, HDHD2, CRKL, KISS1R, FOXF2, ETHE1, MAP3K11, CXCL8, CCNE1, ABCA8, PAK2, ACAD8, ITGA4, DPP3, SULT2B1, ASF1B, GPX4, COQ3, CENPA, CCT5, MCOLN3, NPC2, TRAF1, RGL4, FH, CCT8, SYNGR3, USP39, BDP1, P2RX6, TPX2, ST6GALNAC5, STON2, CXCL14, NAA25, RHOD, H1-7, AMY2A, JARID2, NANP, CKS2, COMMD8, STK10, IFT46, TCF7L1, UAP1L1, AIF1L, DYNLT2B, MRPL51, MMP14, IGFBP4, CD207, AMDHD2, CHMP4B, ETNK2, C1QL3, PARP8, VIPR2, CLEC4F, FZD3, SURF1, PARP16, CYP11B2, CYP4A22, ANKRD23, IL10RB, CA8, PPIC, NFYC, SENP6, IRX6, MAD1L1, PTDSS2, ZNF117, FDX1, ARSJ, NOTCH1, MXD1, RABIF, MIER2, C16orf54, CCNH, ATP1B2, ZBTB40, MGAM, LRRC1, VRK2, AIM2, VNN1, CHMP4A, CD300LF, CEP57, ZNF490, KCNQ4, SLCO1B3, RNF44, SYT11, PF4V1, OLA1, HEXA, EBNA1BP2, ZNF471, TMEM121B, IP6K2, CHAC2, USP34, C2orf72, RNF182, C1orf50, CH25H, HP, DZIP1, TMEM102, TMEM201, PTHLH, LNX1, PATL2, SCO1, AMPD3, FLACC1, PDK1, SAMD8, MBNL2, TLE6, SDHC, MPZ, COL25A1, DEFA4, CASQ2, LCN12, CD53, IP6K1, FCN3, POU2F3, GNG5, TBC1D22A, DHTKD1, KIF15, GGCX, CHPT1, CLPB, NUP43, GEMIN4, GLIPR1, DHX15, EPHB3, MUC7, MMP25, CRIP3, LMX1A, POLR2J3, DAAM1, CCDC117, CAPN14, KCNJ2, SGO2, BAG3, GUCA1B, C2, PADI4, ANKRD55, BRF1, UPB1, TBL2, TONSL, CNPY3, TBCC, LY6K, MPPED2, TM2D3, GPATCH8, MKNK2, RCL1, LRRC37B, CENPK, ACAD10, SLC17A1, RWDD2A, RSL24D1, DAB2IP, RAB40B, C5AR1, GPC2, HOXB8, SLC6A12, VSIG2, RPL8, C8orf48, ZNF214, TSEN15, HSPA12A, MC1R, GK5, NCOA1, WFDC12, FABP1, MUTYH, KIR2DL1, ZC3H11D, ATP6V1B1, TSPAN1, GUCY1A1, ZNF704, OR2A7, PDPR, VAMP5, AGA, CYP1A1, FMO3, RFT1, ENTREP3, SOX30, SCFD1, TRPM2, SKP2, PDPK1, ZNF793, UPK1A, IDE, RNF138, ZNF585B

Column: NIHMS1700548-supplement-4.xlsx-All_genes_C1_chromosomal_locati-Unnamed_1
Caption: determined gene expression changes in the frontal cortex, hypothalamus, whole blood (Data S2 and **S3**)
Genes (854): GNG5, PARP8, GOLGA4, PCBD1, MRAP2, CXCL8, IP6K2, TACSTD2, TRMT2A, CCDC39, IRX6, GALR2, RGL4, MBNL2, PAK2, CDC7, ANO3, HNRNPU, BAG3, MTA1, GPBP1L1, MDM2, RAB11FIP4, CCDC85B, VIRMA, SLC5A7, ISM1, NOTCH3, SDR39U1, C8orf48, MS4A14, PAQR6, POPDC2, ACTC1, RFFL, ZNF117, NDUFS8, PRKAB1, TSPAN1, NME5, BGLAP, COL25A1, TTC38, ZC3H12D, CWC22, SNAPC5, PLIN3, RAB40B, WFDC12, CA8, PATL2, CLCN6, FOXF2, MED20, LMX1A, TNFSF12, NOMO3, LY6H, CHST1, ANKRD30B, CLPB, FABP2, HES1, ZNF267, CASQ2, DHTKD1, LIG3, HBS1L, IP6K1, ACBD3, SHISA7, TSC1, IZUMO2, HOXB8, VNN1, MMP27, TSHB, PTPRO, CREB3L3, CSTF2T, DGAT2, EEPD1, MRS2, RNF121, KLHL8, PRKAB2, COL10A1, TSEN15, HP, TNFRSF12A, HELQ, ENTREP3, PLA2G4C, TPM3, CYP1A1, MTRF1L, PDCD10, CDX1, LTN1, ALAS1, SLC17A1, TSC2, PTPN6, SURF2, CCT5, RPL8, FCN1, GPC2, DOCK4, ZNF214, MAP9, CPA1, PRSS22, ZNF830, AMY2B, IGFBP4, TTYH3, FERMT3, KBTBD8, SLITRK1, PRELID3A, LRRC32, GUCA1A, TCIM, ASF1B, TM2D3, AIM2, MAEL, SENP8, ZC3H11D, SLC41A3, SOX18, GRK1, SPATA31G1, OR2A7, CDKL2, ADAMTS13, ZCCHC2, ZNF570, SUSD3, PRPSAP2, CFAP410, AMPD3, STKLD1, RMI1, DYNLT2B, N4BP2, TMEM151A, SOX8, CYP11A1, TMEM50B, VIPR2, ZNF34, NIPAL3, FLRT1, LRRC1, ZNHIT2, MPZ, QTGAL, AMZ1, ADAT2, AMDHD2, ITGA4, DAPK3, HEATR4, GOLGA3, GPR132, TPPP, ACAD10, IFI35, DHX15, CTAGE9, MC1R, DHX57, ALDH3A2, ZNF347, IL17RA, STARD10, ANKRD23, VASH1, CCT3, PARP16, ECI1, EPCIP, MDP1, ARHGAP33, FZD3, TBX19, KBTBD2, ETHE1, MKNK2, WDR1, TNN, SIDT2, SUMO3, SPATA13, MXI1, LINGO4, MTMR2, IHO1, NQO1, TRIM23, UAP1L1, LGALS7, SYT11, RSAD1, HMX1, C12orf76, GSDME, AGXT, UEVLD, YOD1, DEPDC7, CYP11B2, ZNF880, SESTD1, PPCDC, MRPL51, UBE2I, IFI44, MAST2, SNRPC, WASHC4, KHDC4, CCN5, KIF25, ZNF490, CEP57, DALRD3, EML6, GPA33, CCL3L1, GALNT17, LGALS2, SLC35E4, FCGRT, CD53, DSCC1, CHPT1, KIF15, SYPL1, ING5, LPXN, SGSM1, DAB2IP, GK5, OAZ3, C5AR1, SAMD8, MICB, GNG4, NOTCH1, RSPH9, CACNA1B, TRAF4, CCNH, HEXA, SPTLC2, SLC37A1, SUSD1, AGA, PLEKHJ1, GUCY1A1, KLHDC1, LIX1L, DICER1, VSIG2, RNF182, TMEM45A, CAPN12, SPEG, RNF44, MAP3K9, ASPDH, TAPBP, EIF4EBP3, C1orf50, AK5, UBE2L6, NMNAT1, NDUFV1, USP34, EPHB3, MMP25, CLSPN, ARHGAP18, VRK2, SGTA, ZNF793, BRF1, CCNE2, DERA, SKP2, PKD2, MGST3, UBE2L3, LY6K, PPP1R3A, FMO3, FOXJ1, SIPA1L3, CPZ, TCF7L2, PELI3, REEP3, PRNP, HSPA14, FCN3, BAZ1B, MDM4, HSPB3, HFM1, ZNF585B, ADH5, ATP6V1B1, NRTN, ZNF66, CHMP4B, THBS4, ANKK1, TRAP1, MCOLN3, LRRC52, GNB1L, NFYC, TCTN1, ARF3, HMCES, ASL, RNF220, RPF1, SRSF12, SRSF9, SOX13, ADAM19, RNPEP, PDK1, AMN1, CKS2, ZDHHC6, DPF2, ETNK2, ECHDC2, SULT2B1, SYNGR3, CPSF2, TGFBI, PDPK1, RAPGEF1, REEP4, HACD1, STOML3, CHMP4A, ADD2, CRYGN, TBC1D9, EXOC6, GRID2IP, IFNAR1, IDE, USP16, MAN1B1, COPE, RHBDF2, TWIST1, CUX2, PEX39, C2orf72, ZNF318, CFAP54, HBG2, KCNIP4, GUCA1C, DERL1, RNF150, LNX1, PDIK1L, KCNQ4, NEUROG2, FABP1, COG1, CLEC4F, FGFR4, EVL, TCF25, IL11, BCHE, ZNF12, OSMR, MGAM, POU2F3, ARL3, EBNA1BP2, INTS9, RSKR, ACADS, CFAP68, PPWD1, GAS2L1, PAQR4, DEPDC1B, DCLRE1C, WDR91, DPY19L2, TIGD3, IL10RB, GEMIN4, RHOD, FAM241A, TMEM218, SLX4, HDHD2, PADI4, ZNF704, CCNP, EFCAB11, DIPK1C, IL11RA, C22orf31, STARD7, MT1G, PAPOLB, ITPRIPL1, DPP3, UNC93B1, C11orf65, PTPRZ1, IFI16, MRPL19, EFEMP1, STON2, BMP3, B3GALNT2, HSPB9, UPK1A, FLACC1, INMT, AQP12B, SCAMP5, AGER, TM4SF19, TCF7L1, IFT46, ZNF317, CD207, TMEM121B, ZBTB5, GNPTAB, PTER, GCA, PRRT1, TMEM201, GPX4, ELFN2, HERPUD2, KCNJ2, FDX1, RPL29, EED, KIF7, GTPBP10, AASDH, FRG1, HCN3, ETV1, TSPAN16, ERBB3, ZBTB32, PDGFRB, SGSM3, CDC42EP1, MED8, NDUFB9, DGUOK, MRPS10, C1QL3, GOSR2, POLR1F, MAPK8IP1, TNFRSF18, MIPOL1, PPM1B, TRAF1, PDPR, CLCN3, HSPA12A, PIBF1, HAVCR2, GPATCH8, BEST3, RICTOR, MAGEF1, MAP3K11, FAM174A, STAT3, FLI1, RNF214, RHOBTB2, AMY2A, PPP4R3B, CCDC90B, HPDL, COMMD8, TSPYL5, COPS7B, MRPL11, CEP43, RBM26, CNIH1, UACA, MUC7, IQSEC1, KLHL22, IL6R, LARP4B, IL32, KIF12, TMEM102, XBP1, LONP1, DOK3, KCNMA1, CYP4A22, BDP1, CBX8, NUP43, RAPGEFL1, GLIPR1, CHRM3, NPC2, CERKL, CD14, TAS2R4, L3MBTL3, ABCC12, KCNJ12, PNLIPRP1, CRKL, PYROXD2, RCL1, BTBD6, TMEM79, GET1, THNSL2, USP39, ODAD2, PRSS36, NUMB, FBN3, HK2, PODN, RAB38, IQCN, ATP6V1G1, FAM241B, PRPF19, TTC27, SMAD5, CHAC2, GGCX, TRIM63, LRRFIP1, ALX3, CENPA, FAM170A, LCN8, ARSJ, TAF2, LRRC37B, AGK, CACNA1H, MESP2, VAMP5, NANP, RSL24D1, MCM10, C1orf52, PTDSS2, PROSER3, SCFD1, NUB1, PDGFD, ECHS1, ARCN1, HSPB6, MSMB, SLCO1B3, PWP2, TMTC4, MXRA7, BLTP3A, TMEM8B, CAT, RWDD2A, LCN12, ATP1B2, UNC13D, TMC5, CDCA7, IGFL4, PRSS37, PGAP3, HOXC8, ANKMY2, NIFK, SIRT2, OXA1L, RNF169, SNX10, KISS1R, SPARCL1, ADAM15, TMEM158, RFT1, RAD9A, STEAP2, RNF138, COX6A1, TPX2, SLC30A9, CCNE1, DCAF4L1, WDR36, TBL2, MB21D2, RECQL, CLEC4G, MAD1L1, VDAC3, CXCL14, RNF10, DTYMK, RELT, SH3BP4, FOSL1, MPPED2, APOBEC4, SERPINA11, SLC28A1, RCAN1, ARFGAP3, SURF6, CCDC117, ZNF836, ILDR2, PRKCB, SPEM1, CBX1, TF, RPLP0, CRIP3, XRN1, H6PD, ATG14, SHISA9, ZBTB40, RAPGEF5, COQ6, TRPM2, ZDHHC20, CLEC18A, MYOM3, CRYZ, MXD1, PTHLH, TLE6, CNPY3, SGO2, SPARC, COLEC11, CPOX, HEYL, COX6B1, SENP6, TIMM22, ZNF250, PSAT1, NET1, MMAB, RDH10, EIF1AD, FHAD1, PTGER3, ZMIZ2, SULT1C2, ECM2, RNF212, ST6GALNAC5, PPIC, MUTYH, CD300LF, MMP14, PYHIN1, SCO1, POLR2J3, SERPINI2, SOX30, LRP2BP, LGALS4, SFMBT1, EML4, ELP3, FCHO2, C7orf57, ETFBKMT, GIPC1, PROZ, SUSD4, CNDP2, ZNF382, CAPN14, MST1R, G2E3, LRRC8B, LNPEP, CLDN3, TBC1D22A, CCR7, ZNF280D, PF4V1, SVBP, TCN2, KIR2DL1, ZSWIM7, GUCA1B, RHOT1, OLA1, HHIPL2, PPP2R1B, FH, ZNF273, ANKRD55, PI4KB, P2RX6, FCGBP, BCL10, RAC2, CES3, UBQLN3, LAYN, ADI1, TMEM132A, WNT2, PSAP, SLC6A12, ISG20L2, BEST4, RPH3A, SAP18, DZIP1, ZNF471, TRIM73, LYPD5, CLCNKA, TONSL, GRIK3, MRPS18A, SUPT5H, STK33, ZNF641, C19orf44, ADISSP, MCOLN2, ADAM29, STK10, CTAGE1, C2CD4C, CYP4B1, PHIP, CILP, SYNPO, RAET1G, BOD1, SAFB, IRF6, SPA17, DAAM1, SLC16A6, COQ3, TMEM71, RBPMS, CENPK, SLC15A4, LIMK2, RCHY1, RABIF, KCNJ11, JUND, ABTB2, LY6G6C, TAF4B, PARG, TSTD2, LINS1, PTH2R, SOS1, MIER2, CDHR4, POP5, P4HB, NCOA1, ZNF713, HPR, H3-3A, H1-7, SAMD9, BAZ2B, THOC1, UBE2E2, DNAH11, NOD2, SYCP2, CCT8, MYO5C, MAVS, PLEKHG6, JARID2, ARL9, KPNA6, MCCC2, NAA25, OR10AD1, SURF1, GDI2, DCHS1, ANO9, CYLC2, DYNC2LI1, SDHC, DEFA4, MED23, CH25H, SIRT4, MMP2, C16orf54, ACAD8, UPB1, LY6E, AIF1L, TBCC, UBE3B, C1GALT1, CDCP1, ABCA8, PDE1C, CRMP1, CYC1, ARFGAP1, MRPL14, SHISAL1, C17orf58, TMEM25, BMP2K, ENPP6

Column: NIHMS1700548-supplement-4.xlsx-All_Genes_GO_gene_sets-Unnamed_1
Caption: determined gene expression changes in the frontal cortex, hypothalamus, whole blood (Data S2 and **S3**)
Genes (855): PTDSS2, DGUOK, FHAD1, BEST3, RNF121, TF, SUSD3, AASDH, SAFB, MRPL19, PARP16, HEXA, MRPS10, SOX18, UAP1L1, HSPB9, SLC17A1, PDE1C, NDUFB9, RDH10, CTAGE1, LRRC1, DNAH11, MPPED2, MAPK8IP1, RPH3A, TMEM71, GUCA1C, TNN, CLDN3, PARG, PDK1, MPZ, INTS9, UBE2L3, SUSD4, CLPB, VIRMA, FOXJ1, CRMP1, LRRC52, IRF6, UBE2E2, GRK1, ETV1, HP, ETNK2, EBNA1BP2, ZNF214, ACAD8, SIRT4, DIPK1C, LRP2BP, CXCL14, IL17RA, CPOX, COPS7B, SLX4, CDCP1, HMCES, COQ6, RICTOR, KCNQ4, CDX1, HELQ, SLC30A9, LNPEP, WDR91, MGAM, CYP1A1, ARFGAP1, GNB1L, ILDR2, SMAD5, BEST4, ECHDC2, AGER, POLR1F, MRPL51, ZNF382, MESP2, SPARC, ZNF317, ARSJ, STEAP2, AGXT, MIER2, SYPL1, SGSM1, SGO2, RCHY1, XBP1, UPK1A, MCOLN3, LRRC37B, RNF220, GNG4, C1GALT1, C19orf44, CAPN12, CNPY3, TSEN15, MDP1, SHISA9, ZNF12, TCF25, CFAP54, CYP11A1, MRS2, RNF138, CASQ2, GNPTAB, PRPF19, ZBTB5, RAD9A, LY6E, PPM1B, TCF7L2, MTMR2, RHOT1, C2CD4C, DEPDC7, PHIP, CCL3L1, GAS2L1, USP34, CTAGE9, ZDHHC20, H6PD, ZNF641, NANP, DERL1, HBG2, HPR, SESTD1, RHBDF2, ENTREP3, LGALS7, ZDHHC6, GIPC1, PTPN6, CRYZ, IRX6, RGL4, BMP2K, HES1, MST1R, NIPAL3, MTRF1L, P4HB, TRMT2A, CLEC4G, ZNF490, HSPA12A, ACBD3, P2RX6, HAVCR2, ASF1B, GNG5, PTGER3, RAC2, TTC27, SLITRK1, ZNF880, AMN1, JARID2, TSC1, RMI1, KLHDC1, CA8, TMEM25, RBPMS, TMEM201, RAB11FIP4, KIF25, FOXF2, CRYGN, CCT8, RBM26, JUND, CFAP68, EPHB3, ANKMY2, GUCA1B, SFMBT1, GOSR2, CFAP410, TTC38, CD300LF, PWP2, RWDD2A, EFEMP1, PRPSAP2, EEPD1, OR2A7, C1orf50, RAET1G, GPC2, SKP2, ARHGAP33, SCAMP5, PIBF1, C5AR1, MICB, MRPL14, MXI1, TMEM79, MED8, FLI1, NDUFV1, MIPOL1, SAP18, SIRT2, USP16, BAZ1B, CCDC39, GUCY1A1, GGCX, UBE3B, SUSD1, TBC1D9, MDM4, AQP12B, ALX3, TRIM63, ALAS1, STON2, GLIPR1, CSTF2T, PROSER3, CHMP4B, RPF1, IP6K1, WDR36, HFM1, BLTP3A, KCNJ11, BAG3, GRID2IP, ARL9, PNLIPRP1, PPCDC, BCL10, LGALS4, PRELID3A, KCNJ2, LY6H, TBL2, DYNLT2B, TCIM, SULT1C2, CNIH1, SLC35E4, MED23, SURF1, ATP1B2, CPZ, VASH1, ASL, SNRPC, COMMD8, IFI35, SPA17, TONSL, C5, PYHIN1, H1-7, COQ3, ING5, MMP25, ECM2, ARFGAP3, RFT1, KISS1R, TMEM102, MXRA7, GTPBP10, FOSL1, PODN, FABP2, ZNF66, SYNGR3, TCF7L1, ZNF713, MYOM3, TRAP1, TBCC, PPP2R1B, CCNE1, DCLRE1C, RPL29, BOD1, SPARCL1, TSPAN16, LY6G6C, ZNF250, FAM170A, RNF150, TBC1D22A, PROZ, CCN5, SENP8, DHX15, LY6K, YOD1, LRRC8B, IDE, QTGAL, CUX2, CCT5, GALR2, SOX13, NOTCH3, DYNC2LI1, SLC37A1, MSMB, SPTLC2, CHMP4A, PAPOLB, RNF212, THBS4, MRPL11, LRRFIP1, PPP4R3B, G2E3, STAT3, ZNF318, KHDC4, SOX8, CCDC117, PTHLH, TTYH3, CENPK, WNT2, CBX8, SURF2, CILP, SVBP, ZNF704, FLRT1, ISG20L2, PSAP, COLEC11, C16orf54, MAP3K11, HEATR4, RSKR, AMZ1, SCFD1, TMEM218, MAGEF1, ABCA8, BDP1, TAF2, NDUFS8, NPC2, RHOBTB2, DAPK3, C11orf65, TAF4B, HSPA14, LCN12, ANO9, IL32, SGTA, ADAMTS13, NCOA1, FRG1, SPATA31G1, C22orf31, TRAF1, C7orf57, ARHGAP18, PRKCB, DHX57, KCNIP4, ZNF267, CLCN3, MMP2, FCN3, CDC42EP1, GET1, BAZ2B, GK5, SLC41A3, AIF1L, SYT11, PF4V1, KBTBD2, RELT, TSTD2, DICER1, HK2, MAD1L1, KPNA6, RNF44, LCN8, CDCA7, CKS2, ETHE1, SYNPO, RPLP0, WDR1, TNFSF12, GRIK3, IL6R, GEMIN4, PCBD1, SERPINA11, AMY2A, GDI2, TLE6, FCGRT, PEX39, CAT, GCA, AMPD3, FAM241B, UBQLN3, MS4A14, MDM2, HCN3, CNDP2, SLCO1B3, MCM10, CACNA1B, TPPP, COX6A1, TMEM132A, TPX2, SDR39U1, H3-3A, TMEM50B, SRSF9, PRKAB1, CCR7, OSMR, SIDT2, RNPEP, TRPM2, XRN1, IFI44, L3MBTL3, IGFL4, SLC15A4, CCNE2, PDGFRB, NUMB, C8orf48, ATG14, CAPN14, CHRM3, ITGA4, TCTN1, TSPYL5, NIFK, TMTC4, MAEL, RNF214, PLIN3, RHOD, AK5, ACAD10, TMEM8B, UBE2I, TRIM73, MMAB, WASHC4, FDX1, NOTCH1, FCGBP, EML4, BGLAP, LONP1, MCOLN2, COG1, UPB1, ARF3, ANKRD30B, ADAM19, UEVLD, PTER, DALRD3, RCAN1, OR10AD1, NUP43, TWIST1, DSCC1, FCHO2, PAK2, SULT2B1, MED20, RCL1, RNF169, CHST1, DZIP1, NRTN, LAYN, PLEKHJ1, AGA, STARD7, MAVS, GPATCH8, CACNA1H, MAP9, ZNF471, FAM174A, LIG3, CES3, SOS1, EED, LMX1A, DHTKD1, SPEG, NFYC, ZC3H11D, PLA2G4C, APOBEC4, HERPUD2, PPIC, SDHC, TAPBP, ELP3, TMEM45A, GALNT17, C1orf52, ADH5, SRSF12, IFI16, CPA1, ZBTB40, PATL2, FLACC1, HACD1, ABCC12, SHISA7, ODAD2, CDHR4, TAS2R4, TNFRSF18, EML6, RAB38, C1QL3, RECQL, SERPINI2, CD207, CREB3L3, ANKRD23, ACTC1, VRK2, SLC6A12, ZMIZ2, TSC2, NEUROG2, PKD2, TPM3, GPA33, IGFBP4, CENPA, LGALS2, STARD10, MUTYH, PRRT1, TRAF4, PAQR6, USP39, NME5, FBN3, PTPRO, ITPRIPL1, TCN2, SGSM3, CCDC85B, LINGO4, CYC1, CDC7, ABTB2, KLHL22, PTH2R, ZCCHC2, ZC3H12D, MTA1, ADAM29, RAB40B, IFT46, INMT, KBTBD8, MC1R, SHISAL1, ATP6V1G1, DAAM1, PDIK1L, UBE2L6, EPCIP, LINS1, SPATA13, CBX1, DPP3, CYP4B1, OXA1L, OLA1, SUPT5H, EVL, ISM1, PRKAB2, N4BP2, REEP3, KIF7, LNX1, MCCC2, TIGD3, LRRC32, SIPA1L3, COL25A1, HSPB6, ERBB3, IL11RA, DEPDC1B, CCNH, MKNK2, KIF15, ZNF793, HEYL, MUC7, COPE, IHO1, ADAT2, CPSF2, ADISSP, ACADS, RSPH9, CH25H, HNRNPU, FGFR4, ZNF585B, MGST3, MXD1, SAMD8, VSIG2, BMP3, PI4KB, UACA, ECI1, ANKK1, PDGFD, MAN1B1, PRNP, PAQR4, PPP1R3A, ETFBKMT, HHIPL2, NOD2, ADI1, PRSS36, COX6B1, C2orf72, CEP57, LIX1L, LYPD5, AMDHD2, CYP11B2, PELI3, DEFA4, ZSWIM7, ZNF570, CHAC2, MAST2, MAP3K9, ENPP6, FZD3, HDHD2, DOCK4, WFDC12, MB21D2, GPBP1L1, KLHL8, FMO3, TMC5, PPWD1, CWC22, DOK3, THNSL2, AGK, GPR132, CCT3, TSHB, CRKL, IQSEC1, ELFN2, THOC1, SOX30, IQCN, AMY2B, DCAF4L1, NET1, RNF10, IFNAR1, ZNF280D, CLSPN, PRSS22, PSAT1, PTPRZ1, PLEKHG6, ALDH3A2, ADAM15, FCN1, MBNL2, POLR2J3, PYROXD2, HPDL, DCHS1, PRSS37, AIM2, ZNF273, VDAC3, STK10, CYP4A22, VAMP5, REEP4, CCNP, IP6K2, SAMD9, TGFBI, OAZ3, DTYMK, CLEC4F, SH3BP4, GOLGA3, GOLGA4, IZUMO2, DAB2IP, NMNAT1, SLC28A1, ANKRD55, CYLC2, NQO1, EIF1AD, GSDME, POP5, CLCNKA, MRAP2, FERMT3, ADD2, TBX19, BCHE, B3GALNT2, TACSTD2, ZNF117, LIMK2, MT1G, UNC13D, TMEM158, ZNF34, TMEM121B, HMX1, RPL8, NUB1, GUCA1A, MYO5C, KCNMA1, KCNJ12, SLC5A7, ARCN1, DPY19L2, SYCP2, HOXB8, HOXC8, DPF2, RAPGEFL1, FH, SLC16A6, PARP8, ANO3, LTN1, STK33, PDPR, PDPK1, SPEM1, ASPDH, CHPT1, RABIF, FABP1, TRIM23, VIPR2, CDKL2, TM2D3, ATP6V1B1, LPXN, CRIP3, ZNF836, ST6GALNAC5, HBS1L, RNF182, EFCAB11, TNFRSF12A, MMP14, SCO1, ZNF347, MRPS18A, DERA, STOML3, TSPAN1, SENP6, SNX10, KIR2DL1, POU2F3, HSPB3, C12orf76, TIMM22, ARL3, C17orf58, ZNHIT2, SURF6, PADI4, RAPGEF1, CD14, ZBTB32, CD53, MMP27, KIF12, COL10A1, BTBD6, ZNF830, IL10RB, CLEC18A, SUMO3, TMEM151A, FAM241A, RSL24D1, PGAP3, PDCD10, GPX4, CCDC90B, IL11, BRF1, ECHS1, RSAD1, VNN1, RFFL, NAA25, UNC93B1, RAPGEF5, LARP4B, SNAPC5, EXOC6, STKLD1, POPDC2, DGAT2, CXCL8, NOMO3, CEP43, EIF4EBP3, TM4SF19, CLCN6, CERKL
